Paper: PMC8011146
Source: Rummagene, which extracts columns of genes from supplementary tables. Genes are given as human symbols even where the study used another organism, and not in the table's order.

Column: 12885_2021_Article_8041.nxml--Gene
Caption: 556 DEIGs, 66 prognostic DEIGs were identified by utilizing univariate cox regression analyses (Fig. **3**)  Multivariate cox regression analysis to establish RNA binding proteins risk prediction modelTSLPIL17BNR3C2RAC2SERPINA3HSPA2CD79AUNC93B1NFKBIESDC1IFNGIRF7GALPTNFRSF18ULBP1
Genes (15): CD79A, GALP, HSPA2, IFNG, IL17B, IRF7, NFKBIE, NR3C2, RAC2, SDC1, SERPINA3, TNFRSF18, TSLP, ULBP1, UNC93B1
